Paper: PMC8741278
Gene lists read by software from the paper's tables and supplementary files (Rummagene). Names were converted to human gene symbols, whatever the organism studied; row order is not kept.

Column: Data_Sheet_1.docx-0-Sample; Data_Sheet_2.xlsx-Table_S2-Unnamed_1
Caption: The PCR amplification of the 16S rRNA gene was performed according to details in **Supplementary Materials**  Click here for additional data file
Genes (19): FAU HTR1E PSMD1 RPS13 RPS15 RPS16 RPS17 RPS18 RPS19 RPS20 RPS21 RPS23 RPS24 RPS25 RPS26 RPS27 RPS28 RPS29 RPS5
